Paper: PMC12647744
Gene lists read by software from the paper's tables and supplementary files (Rummagene). Names were converted to human gene symbols, whatever the organism studied; row order is not kept.

Column: 41467_2025_65462_MOESM1_ESM.pdf-18-Kd_nM
Genes (9): BAZ2A, BAZ2B, BPTF, BRD1, BRD7, BRD9, BRPF1, CREBBP, EP300

Column: 41467_2025_65462_MOESM1_ESM.pdf-27-Antibody_Ab
Genes (12): CD163, CD274, CD68, CD86, CD8A, FOXP3, HAVCR2, ICOS, LAG3, MRC1, TNFRSF4, VSIR

Column: 41467_2025_65462_MOESM4_ESM.xlsx-Fig_S2c-features_plot; 41467_2025_65462_MOESM4_ESM.xlsx-Fig_S2d-features_plot
Genes (48): BANK1, BIRC5, C1QB, C1QC, CD14, CD19, CD3D, CD3E, CD68, CD79A, CD79B, CD8A, CD8B, CDH1, CDK1, CLDN5, CLEC4C, COL1A1, COL1A2, COL3A1, COL6A1, ENG, EPCAM, FCGR3A, FCN1, GNLY, GZMA, GZMK, IL7R, ITGAX, JCHAIN, KRT8, LILRA4, LYZ, MKI67, MS4A1, MZB1, NKG7, PECAM1, PTPRC, S100A8, S100A9, TOP2A, TPSAB1, TPSB2, TYMS, VWF, XBP1

Column: 41467_2025_65462_MOESM4_ESM.xlsx-Fig_S3b-features_plot; 41467_2025_65462_MOESM4_ESM.xlsx-Fig_S3e-features_plot
Genes (15): CCR7, CD3D, CD3E, CD3G, CD4, CD40LG, CD8A, CD8B, FOXP3, GNLY, IL7R, MKI67, NCAM1, NKG7, TCF7

Column: 41467_2025_65462_MOESM4_ESM.xlsx-Fig_S19-ligand
Genes (42): AGRN, APP, AREG, BTLA, CCL2, CCL3, CCL3L1, CCL4, CCL5, CD160, CD40LG, CD6, CD96, CD99, ENTPD1, F11R, FASLG, FN1, GRN, GZMA, HBEGF, IFNG, LGALS9, LTA, MPZL1, NCAM1, PLAU, PPIA, PRNP, RETN, SELL, SEMA3C, SEMA4A, SEMA4D, SIRPG, SPP1, TGM2, THBS1, TNF, TNFSF10, TNFSF12, TNFSF14

Column: 41467_2025_65462_MOESM4_ESM.xlsx-Fig_S19-receptor
Genes (38): ACKR2, ADGRG1, ADGRG6, ADORA1, ALCAM, BSG, CAP1, CD40, CD44, CD47, CD99, DAG1, EGFR, F11R, F2RL1, FAS, FGFR1, LTBR, MPZL1, NCAM1, P4HB, PARD3, PILRB, PLAUR, PLXNB1, PLXNB2, PLXND1, PODXL, PVR, SDC1, SDC4, SORT1, TNFRSF10A, TNFRSF10B, TNFRSF12A, TNFRSF14, TNFRSF1A, TNFRSF21

Column: 41467_2025_65462_MOESM4_ESM.xlsx-Fig_S19-pathway_name
Genes (28): AGRN, APP, BTLA, CD160, CD40, CD6, CD96, CD99, CRYGC, EGF, ENTPD1, F11R, FASLG, FN1, GRN, LTA, MPZ, NCAM1, PLAU, SELL, SEMA3F, SIRPA, SPP1, THBS1, TNF, TNFSF10, TNFSF12, TNFSF14
